Paper: PMC11525643
Gene lists read by software from the paper's tables and supplementary files (Rummagene). Names were converted to human gene symbols, whatever the organism studied; row order is not kept.

Column: 41598_2024_77110_MOESM1_ESM.docx-0-Gene
Genes (5): FASN, FABP4, CD36, GAPDH, IL6
